Source: Rummagene, which extracts columns of genes from supplementary tables. Genes are given as human symbols even where the study used another organism, and not in the table's order.

Genes (13): CAPZA1, ARHGAP32, SPTBN5, MYO1B, MYO1E, CFL1, ARPC3, SSH1, SH3GLB1, ACTN1, MYO1D, TWF1, GMFB
Column: elife-90818-supp1.xlsx-Sheet1-Unnamed_2

Genes (13): GMFB, ARHGAP32, CFL2, ARPC3, MYO1E, SPTBN5, TWF1, CAPZA1, ACTN1, MYO1D, MYO1B, CFL1, SH3GLB1
Column: elife-90818-supp1.xlsx-Sheet1-Unnamed_3

Paper: PMC10959527
